Paper: PMC8194198
Gene lists read by software from the paper's tables and supplementary files (Rummagene). Names were converted to human gene symbols, whatever the organism studied; row order is not kept.

Column: 12894_2021_Article_857.nxml--Gene_name; 12894_2021_Article_857.nxml--Gene
Caption: through Cytoscape software (Fig. 5b). According to the miRNA-mRNA targeted network, the network included hsa-miR-10**3**  The relation between miRNAs and hub genesVEGFAVCLTPM2TPM1RRM2H2AFXCHEK1CEP55CDCA8AURKA
Genes (10): CEP55 AURKA RRM2 TPM2 TPM1 CHEK1 VEGFA CDCA8 H2AX VCL
